Paper: PMC11853139
Source: Rummagene, which extracts columns of genes from supplementary tables. Genes are given as human symbols even where the study used another organism, and not in the table's order.

Column: biology-14-00218.nxml-Table_2-Downstream_Targets
Genes (14): ACADSB, AGO2, ALKBH3, APAF1, FBXO47, GPR78, GRSF1, HSPB1, NELL2, NUCLEOLIN, SLC7A11, STAT4, THBS1, VAV2
